Paper: PMC11236550
Source: Rummagene, which extracts columns of genes from supplementary tables. Genes are given as human symbols even where the study used another organism, and not in the table's order.

Column: DataSheet_1.csv--GeneSymb
Genes (475): UBB MFN1 SRSF1 FZR1 TP73 H4C2 H2AC8 H4C13 SPINT2 RPL5 EGR1 TWIST1 KCNJ12 EHF MTOR H3C11 SCMH1 PAX3 RNF2 TNIK UBN1 H4C6 RBM38 EHMT1 EEF1A1 FOXA2 ANAPC11 CDKN2C SHC1 RAC1 CDKN1B MAP2K1 CBS H3C7 BIRC5 HYOU1 TGFB1 DKK1 APEX1 H4C5 KIR2DL4 PSMD14 CEBPB GADD45G ID2 ATM NDRG1 H3C14 MAPK7 PRL ELN ZNF148 RBBP7 MCM3AP TAGLN TBX2 STAT6 H4C9 PLA2R1 SMAD5 GNAO1 ASS1 ERGIC2 POT1 IL15 DPY30 IL21 DUSP6 MAP4K4 TERF2 H2BC5 SMAD7 RPS6KA3 HEPACAM H4C16 PGR TP53 CAVIN1 HSPA1A PTEN HSPB1 H3-4 NBN SRF CRTC1 FOS ASF1A FOXA3 TNRC6A TNFSF13 KDM2B IL6 H4C8 UBE2C H2BC9 KDM6B PRKDC BRD7 HMGA1 CEBPG SMC6 TERT IGF1 CDK4 HIRA SELENON KRAS AGO4 MAD2L1 NINJ1 H3C15 CNOT6L NAMPT BUB1B CCNA1 EHMT2 GAPDH SLC13A3 CDK1 RAD50 IDH1 TSC22D1 PML IGFBP7 RELA ANAPC10 ING1 JDP2 CRTC2 TOPBP1 BUB1 H2AC19 MAP2K6 PLAUR MINK1 ANAPC7 RAN H4C3 BTG3 IDO1 SMARCB1 H4C1 GJA1 H2AC4 HBEGF H3C10 RRM1 TADA3 IGFBP3 RXRB FGFR2 RNASET2 TGFB2 CCNA2 EWSR1 AGO3 MDM2 UBE2E1 AGO1 S100A6 MORC3 B3GAT1 KL MAP2K3 NTN4 SREBF1 CNOT6 H2BC3 AURKB ACKR1 EED UBA52 ATF7IP AGR2 H3C4 ZMAT3 MAPK3 E2F2 SKIL UBE2D1 EP400 H3C12 NFKB1 DNMT3A CSNK2A1 H2BC14 TERF1 CYP3A4 SLC16A7 ULK3 CDC16 CLU PDGFB H2AB1 ARHGAP18 DNAJC2 H2BC26 SMARCA2 RAF1 IRS1 H2AX BRCA1 SUN1 SMAD1 AIMP2 SATB1 DKC1 IGF1R HSPA9 MAPK9 MAPKAPK3 RBL1 HNRNPA1 ANXA5 CCNE1 FIS1 IL4 SOD2 PHC1 JUN IFI16 PARP1 MAP3K1 CBX2 MCL1 PGD CHEK1 FGF2 H2AC7 MMP7 CCND1 CAV1 CXCR2 H2AC20 TNF STAT1 PPARG MAGEA2 JAK2 BMI1 MYC PRG2 PIK3CA CD44 MAPK11 PHC3 CIP2A LGALS9 RHOA H3C2 DUSP4 MAD2L1BP ETS1 PIN1 CENPA CBX4 H2BC11 PHC2 MIF ACD ENG PEBP1 TOP1 IGFBP5 RBX1 CDC42 PLK1 SNAI1 CDK2 MAPKAPK5 ESR2 EZH2 OPA1 PIM1 H2AC6 ID1 ZMPSTE24 TSLP SUZ12 H2BC21 NR1H2 AGO2 IRF5 SMURF2 HAVCR2 TYMS EEF1B2 RBP2 ANAPC1 E2F7 IFNG YPEL3 IL12B MXD1 SMAD4 TFDP1 ITGB4 E2F1 RB1 BMAL1 MKNK1 PBRM1 WRN TBX3 HRAS DAXX H4C12 CDKN2B SIRT6 H4C15 MAP2K7 MAPK1 RPS6KA1 RNF114 CDKN2AIP ILF3 CXCL8 MECP2 SRSF3 CBX6 HDAC1 MAPK10 CTNNAL1 IRF7 POU2F1 GUCY2C WNT5A LMNB1 ANAPC5 ECRG4 CALCA SMAD9 H3C6 EIF5A AIM2 BCL2L1 RBL2 HELLS AKT1 H2AC14 MAPK8 PCNA CTSD CCNE2 CDC27 IRF3 MOV10 ZBTB7A RBBP4 SP1 SIRT1 NPTXR CBX8 E2F3 AGER H3C1 DNM1L RASSF1 IGFBP1 DEK H4C14 RRM2 TERF2IP UHRF1 MYBL2 FANCD2 CDKN2A H2AC18 CDK6 H2BC12L ZMYND11 TMEM140 PSMB5 MCRS1 SMAD6 TNRC6C ERF BCL2L11 MAPK14 TXN ANAPC2 CPEB1 YY1 H3C3 SENP1 NEK6 SMAD3 SMAD2 UBE3A CDKN2D PPP1R13B CKB ERBB2 AGT MAPKAPK2 ANAPC4 KIT PRKCD PHB1 TP63 ABCA1 H4C4 EGFR FOXO1 STAT3 FOXM1 FOXA1 NSMCE2 RPS6KA6 SIRT3 NOX4 PRKCI KRT5 SMC5 G6PD YBX1 TCF3 H2BC1 H4C11 RECQL4 NCAM1 TNRC6B LDLRAP1 MSN GPI SOX5 ABI3BP BRAF EREG TRIM10 WNT16 RPS27A LMNA BCL2 BACH1 PIAS4 ERRFI1 H3-3A H2BC13 CDC23 PNPT1 CDKN1A HIF1A KIF2C H2BC12 MAML1 KAT6A HMGA2 UBC PROX1 H3C8 H3C13 RIT1 HJURP RING1 ETS2 GSK3B RPS6KA2 PRKAA2 HSPA5 H3-3B PPM1D PPARD CALR NDN H2BC15 CDC26 MAP3K5 CABIN1 TINF2 MAP2K4 H2AZ1 CTSZ MRE11 H2BC17
